Source: Rummagene, which extracts columns of genes from supplementary tables. Genes are given as human symbols even where the study used another organism, and not in the table's order.

Genes (17): GDA PDE1A AMPD2 PDE4B GMPR2 AK5 PDE11A NT5C1A PRIM2 ADCY7 POLR1B NPR1 PGM1 POLR2D POLR2B DCK POLR3F
Column: 41598_2018_35323_MOESM3_ESM.xlsx-95_049-Unnamed_4
Caption: 45 tentatively identified compounds were significantly enriched (FDR < 0.05) (Fig. 2, Supplementary Table **S3**)  Supplementary Dataset 3

Genes (14): PRKCB IGSF5 PRKCE GNAI1 CTNNA3 PRKCA CLDN16 YES1 EXOC4 OCLN ACTN1 KRAS MPDZ EPB41L3
Column: 41598_2018_35323_MOESM3_ESM.xlsx-115_112-numInCat
Caption: 45 tentatively identified compounds were significantly enriched (FDR < 0.05) (Fig. 2, Supplementary Table **S3**)  Supplementary Dataset 3

Genes (10): ITPR2 PRKCB GRIN2C PLCB1 PPP1R12A CAMK2D GRIA2 GRIN2B PRKCA GRIA1
Column: 41598_2018_35323_MOESM3_ESM.xlsx-129_127-numInCat; 41598_2018_35323_MOESM3_ESM.xlsx-143_143-numInCat
Caption: 45 tentatively identified compounds were significantly enriched (FDR < 0.05) (Fig. 2, Supplementary Table **S3**)  Supplementary Dataset 3

Genes (21): CTNNA3 GLS MYH8 HAL CA7 ACTN1 MYL2 PARD3 EPB41L1 AKT3 PRKCE EPB41L3 CLDN10 GNAI2 TJP2 CA8 CPS1 TJP1 PATJ ASNS EXOC4
Column: 41598_2018_35323_MOESM3_ESM.xlsx-131_107-numInCat
Caption: 45 tentatively identified compounds were significantly enriched (FDR < 0.05) (Fig. 2, Supplementary Table **S3**)  Supplementary Dataset 3

Paper: PMC6242841
